Source: Rummagene, which extracts columns of genes from supplementary tables. Genes are given as human symbols even where the study used another organism, and not in the table's order.

Genes (756): ABAT, ABCA3, ABCA5, ABCB1, ABCG4, ABLIM2, ABLIM3, ACACB, ACE, ACHE, ACSBG1, ACSL6, ADAM22, ADAMTS17, ADAMTS2, ADAMTS6, ADAMTS7, ADAMTSL4, ADARB1, ADCY5, ADGRA2, ADGRB2, ADGRE2, ADGRV1, ADORA1, AFAP1L1, AFAP1L2, AKAP6, ALDH1L2, ALOX15, ALOX5, ALPL, ALYREF, AMDHD1, AMOT, ANK1, ANKRD24, ANTXR2, ANXA11, ANXA6, AP1S2, AP3B2, APBA1, APBA2, APBB1, APC2, APH1B, APLN, APOE, AQP3, ARC, ARFGEF3, ARHGAP31, ARHGAP44, ARHGDIB, ARHGEF10, ARHGEF37, ARHGEF6, ARMH4, ARSI, ASAP3, ASPHD2, ASS1, ATP10D, ATP1A3, ATP2A3, ATP2C2, ATP6V1C2, ATP8A1, ATP8B3, ATRNL1, B3GNT3, BAIAP3, BEAN1, BHLHE41, BMERB1, BMP6, BRSK2, BST2, C14orf132, C1QL1, C1QL4, C1QTNF2, C1orf115, C2CD4C, C3, CA2, CACNA1G, CACNA1H, CACNA1I, CACNA2D2, CACNB3, CALB2, CAMK1D, CAMK2N2, CAMK4, CAPN6, CARD11, CARMIL3, CARNS1, CCDC110, CCDC126, CCDC136, CCDC3, CCDC69, CCM2L, CCN2, CCNB3, CD274, CD47, CDC42EP5, CDH15, CDH22, CDIP1, CDK14, CDK5R2, CDKL2, CDKN1C, CELF5, CEND1, CHD5, CHMP1B, CHRD, CHRM4, CHRNA7, CHST1, CHST13, CHSY3, CIB2, CITED4, CKB, CKMT1A, CLGN, CNIH2, CNN1, CNTNAP2, COCH, COL1A1, COL26A1, COL4A5, COL5A3, COL6A2, COL6A3, COL9A2, COL9A3, COQ4, CORO1A, CORO2A, CORO2B, COX6B2, CPE, CPLX1, CPM, CR2, CRABP2, CRB2, CREB3L1, CREB5, CREG2, CRHR1, CRISPLD2, CRLF1, CRYM, CSPG4, CSPG5, CTSH, CTSV, CXCR4, CYP26A1, CYP2J2, CYP2U1, CYP4F2, CYP4F22, CYRIA, DACT3, DCLK1, DEGS2, DENND2A, DES, DGAT2, DHRS2, DHRS3, DIRAS1, DIRAS3, DISP3, DLG4, DLX4, DMRT1, DNAH10, DNAH3, DNAJC6, DNER, DNM3, DPF1, DPP4, DPYSL5, DRAXIN, DTX4, DYSF, EBF4, EBI3, EDA, EFHD1, EGFL7, EIF4E3, ELF3, ELL2, ELOVL3, EMX1, ENPP1, ENPP5, ENTPD2, ENTREP1, ENTREP2, EPHA1, EPHA8, EPHB6, EPPK1, ESAM, F2R, F5, FAM124A, FAM131B, FAM171A2, FAM184A, FAM234B, FAM50B, FAM78A, FAM78B, FAM81A, FBLN5, FBXO2, FEZ1, FGFBP3, FGFR2, FHL1, FKBP7, FMNL3, FNDC4, FRAT2, FRMPD1, FRMPD3, FRY, FSD1, FUT8, FXYD7, FZD4, FZD9, GAB2, GABRD, GABRQ, GAD1, GAS7, GASK1B, GCA, GCAT, GDF11, GHR, GJA3, GLCE, GLIPR2, GMPR, GNAZ, GNG2, GOLGA7B, GPC4, GPR137B, GPR153, GPR160, GPR162, GPR176, GPR37, GRAMD1C, GRHL1, GRID1, GRID2IP, GRIK4, GRIK5, GRIP2, GRM4, GSN, HAP1, HAPLN3, HBP1, HCN4, HDGF, HELZ2, HERC5, HERC6, HES2, HES7, HEY1, HID1, HLA-B, HLA-F, HLF, HMCN1, HMCN2, HMGN5, HOXA3, HOXB13, HPCAL4, HPSE, HSPA2, HSPA4L, HSPB8, IFI6, IGF2, IGFBP2, IGFBP5, IGSF8, IGSF9, IKZF2, IL17RD, IL18R1, IL1R2, IL27RA, IL2RB, ILDR2, INSYN1, INTS6L, IQGAP2, ISY1, ITGA1, ITGA2, ITGA2B, ITGAX, ITGB3, ITM2C, ITPR1, JCAD, KALRN, KAZN, KBTBD11, KCNC1, KCNC3, KCNJ12, KCNK13, KCNK9, KCNMB4, KCNQ1, KCNS3, KCTD12, KDELR3, KDM1B, KIAA0040, KIAA0513, KIAA1549L, KIF19, KIF1A, KIF21B, KIF26A, KIF5C, KIRREL2, KISS1R, KLC3, KLHDC2, KLHL13, KLHL29, KLRG2, KNDC1, KREMEN2, L1CAM, L3MBTL3, LAMC2, LAMC3, LAMP3, LAT2, LDLRAD4, LGI3, LHFPL6, LHX2, LHX9, LIG4, LIMD2, LINGO1, LMO2, LMX1B, LOXL1, LPCAT2, LRAT, LRRC15, LRRC41, LRRC49, LRRC4B, LRRN2, LTBP1, LTBP3, LYNX1, LYPD3, LYPD6, LZTS1, MAFA, MAFB, MAN1A1, MAN1C1, MAP2, MAPK4, MAPK8IP1, MAPT, MARCHF9, MAT1A, MATN4, MCAM, MCF2L, MCOLN2, MCTP1, MECOM, MED12L, MEGF11, MEIS3, METRNL, MFAP3L, MGAT4A, MICAL1, MLF1, MMP11, MMP15, MMP17, MMP9, MN1, MOB3B, MOV10, MRAS, MS4A15, MSX2, MT1F, MTSS1, MUC3A, MYH14, MYO1D, MYO7A, MYOM3, MYORG, N4BP3, NCAM1, NCMAP, NDRG4, NDUFAF8, NEBL, NEURL1B, NFASC, NFATC4, NKX2-1, NKX3-1, NOVA2, NPAS1, NPNT, NPPC, NPTXR, NR3C2, NRARP, NRGN, NRXN2, NTN1, NTNG2, NTRK1, NXPH4, NYAP1, OBSCN, OGDHL, OLFM1, OLFM2, OLFML2A, OLFML2B, OPRL1, OTUB2, OTUD7A, OTULINL, OVOL2, P2RY1, P2RY2, PADI1, PADI2, PADI3, PAG1, PALM, PALM3, PARM1, PAX9, PBXIP1, PCBP3, PCDH1, PCDHAC1, PCLO, PCOLCE2, PCYT2, PDCD7, PDE2A, PDE4C, PDE4DIP, PDE5A, PDGFRB, PDLIM3, PDZD7, PGBD5, PGF, PGM2L1, PHOSPHO1, PIERCE1, PIK3AP1, PLA2G4A, PLAC1, PLCG2, PLCH2, PLEKHD1, PLEKHG1, PLXNA2, PMF1, PODXL, PODXL2, PPFIA4, PPM1J, PPM1L, PPP1R14C, PPP1R1A, PPP4R4, PRDM16, PRDM8, PREX1, PRKAR2B, PRKCG, PRKG1, PRPH, PRRT4, PRSS12, PRSS35, PRXL2A, PSAPL1, PSD2, PSME2, PTAFR, PTGER4, PTH1R, PTP4A3, PTPRS, PWWP3B, QTMAN, RAB11B, RAB37, RAB3D, RAB3IP, RAB6B, RAC2, RADX, RAG1, RALGAPA2, RALGPS1, RASD2, RASGEF1C, RASGRF1, RASGRP1, RASGRP2, RASSF2, RASSF5, RCAN2, RCN3, RCOR2, RECQL5, REEP1, REEP2, RET, RETREG1, RFTN1, RGS2, RGS9, RHBDL3, RIMKLA, RIMKLB, RIMS2, RIMS3, RND2, RNF182, RPRM, RPS6KA2, RRAGD, RTBDN, RTL5, RTN1, RTN2, RTN4R, RTN4RL1, RUNDC3A, RUNX2, RYR1, SAMD12, SAMHD1, SATB1, SBK1, SCAMP5, SCD5, SCG2, SCIN, SCN1B, SCN3A, SCN4A, SCN4B, SCN9A, SDC3, SDR16C5, SEMA3G, SEMA4F, SEMA6B, SEPTIN3, SEPTIN4, SERINC2, SERPINA1, SERPINA5, SERPING1, SGPP2, SGSM1, SGSM2, SHANK1, SHC2, SHC4, SHF, SHH, SLC16A6, SLC16A7, SLC17A7, SLC1A1, SLC22A17, SLC29A4, SLC2A13, SLC30A4, SLC36A1, SLC39A11, SLC39A8, SLC4A8, SLC60A1, SLC8A2, SLC9A2, SMAD3, SMAD9, SMARCD3, SMTNL2, SNAI1, SNAI2, SNAPC5, SNN, SNPH, SNX10, SOCS1, SORBS1, SORCS2, SOX8, SPHK1, SPINK2, SPOCK1, SPSB4, SPTB, SPTBN4, SRCIN1, SRGAP3, SRPX, SSTR5, STON1, STOX1, STX11, SULF2, SUSD3, SYN1, SYNGR1, SYNGR3, SYP, SYT11, SYT12, SYT13, SYT3, SYT7, SYTL2, TAFA3, TAPBP, TBC1D8B, TBX3, TCAF2, TEX19, TGFB1, TGM2, THEMIS2, THSD4, TIGD1, TIMM17B, TIMP3, TINCR, TIPE3, TJP3, TLCD3B, TLL2, TLN2, TMC6, TMCC2, TMCC3, TMEM132B, TMEM145, TMEM151A, TMEM170B, TMEM171, TMEM200A, TMEM229B, TMEM255B, TMEM45A, TMEM59L, TMEM63C, TMEM92, TMEM98, TMOD1, TMOD2, TMSB15A, TMTC1, TMTC2, TNFRSF1B, TNFSF9, TNS4, TP53I11, TPPP, TRIB2, TRIM29, TRIM36, TRIM8, TRMT1, TRPM4, TRPM6, TRPV4, TSPAN12, TSPAN13, TSPAN33, TSPAN7, TTC9, TUBA1A, TUBB2A, TUBB4A, UBXN11, UGT8, UNC5A, UNC5B, USP2, VASH1, VGF, VWA5B2, WASF3, WNT11, WNT4, WNT5B, WNT7A, XKRX, XYLT1, YBX2, ZCCHC12, ZCCHC24, ZFHX2, ZNF185, ZNF282, ZNF365, ZNF367, ZNF385C
Column: oncotarget-08-101072-s005.xlsx-Sheet1-GeneSymbols
Caption: 3 cancer cell lines with 730 commonly upregulated genes and 37 commonly downregulated genes (**Supplementary Table 4**)

Paper: PMC5731856
